Paper: PMC4854653 (part 2 of 2)
Source: Rummagene, which extracts columns of genes from supplementary tables. Genes are given as human symbols even where the study used another organism, and not in the table's order.

Column: NIHMS742790-supplement-supp_table8.xlsx-S1_filt-Gene_Name
Caption: MED1 and BRD3 in JQ1-treated resistant cells (Fig. 3a, Extended Data Fig. 7, and **Supplementary Table 8**)
Genes (51): ALB, CENPB, ASS1, PSME3IP1, MCMBP, RBM4, NBN, SMS, BRD2, HINT1, PYGB, TBL1XR1, LTA4H, H2BC12, SART3, HDGF, BRD3, NMT1, CTBP1, AKR1B1, NANS, RING1, BRD4, MYO15A, GBE1, S100A4, CCNT1, UBC, QRICH1, HMGB3, PIN1, CMPK1, MED1, STAT3, TCEA1, AKR1C1, TPT1, CLIC4, ESD, CSTF3, CSTF1, FAM50B, KCTD9, RECQL, ZMYND8, PML, FKBP5, CASP1, TXNRD1, AKR1C3, NCOR1

Column: NIHMS742790-supplement-supp_table8.xlsx-S2_filt-GENE_NAME
Caption: MED1 and BRD3 in JQ1-treated resistant cells (Fig. 3a, Extended Data Fig. 7, and **Supplementary Table 8**)
Genes (92): CTBP1, BRD3, PDS5B, S100A6, WRNIP1, AKR1C3, TXNRD1, ESD, ACP1, CMPK1, RING1, CPNE3, APOC3, CENPB, ASS1, PSME3IP1, PYGB, GATAD2A, MFAP4, RTF1, MED1, TRIM33, ZHX3, DIS3, GATAD2B, CSTF1, ZNF687, BRD2, TBL1XR1, KAT7, CLIC4, PIN1, ALB, HDGF, IRF2BP1, NIPBL, PRDX5, UBC, NELFB, LGALS3, ILKAP, WDHD1, SUMO1, RBM4, ZMYND8, STAT3, CSTF3, ANLN, TXNDC17, ADNP, NMT1, GBE1, NQO1, HAT1, LTA4H, MNAT1, KCTD9, TCEA1, CCNT1, CACTIN, IWS1, NACA, CPNE1, WDR70, AKR1B1, BRD4, SART3, CD2BP2, GTF3C4, ORC3, AKR1C2, PDXK, ZNF592, NANS, ATR, IRF2BPL, RECQL, CTNNBL1, PPM1G, PDS5A, NSD3, DNAJB1, FAM50A, S100A4, HMGB3, BLVRA, CFDP1, NCOR1, H2BC12, IRX2, RNF20, PML

Column: NIHMS742790-supplement-supp_table8.xlsx-S3_filt-GENE_NAME
Caption: MED1 and BRD3 in JQ1-treated resistant cells (Fig. 3a, Extended Data Fig. 7, and **Supplementary Table 8**)
Genes (91): CCNT2, HDGF, ACTR8, ADNP, FKBP1A, RXRA, SART3, H2AZ1, PABPN1, CMPK1, BRD2, TCEA1, TOMM34, INTS1, AKR1C2, PPP4R3A, GBE1, KCTD9, TPX2, HINT1, RNF20, ZMYND8, GATAD2A, ORC3, H2BC12, PML, NBN, BLVRA, HMGB3, TXNRD1, PCNP, HEXIM1, ALB, HAT1, PSME3IP1, PPM1G, CTBP1, NSD3, RBM4, UBTF, IWS1, CSTF3, CLIC4, APOC3, BRD3, CCNT1, LTA4H, FAM50A, NNMT, DNAJB1, NELFA, RECQL, WDHD1, STAT3, PHPT1, GATAD2B, RING1, ASS1, PRDX5, ZHX3, CPNE1, S100A6, DIS3, ILKAP, NANS, CENPB, PDXK, NELFB, ZNF592, ACP1, TXNDC17, BRD4, NIPBL, PDS5A, RNF40, MED1, IRF2BPL, TBL1XR1, DNMT1, NQO1, FKBP5, SUMO1, GTF3C4, RTF1, S100A4, AKR1B1, AKR1C1, MAGEC2, PNKP, COTL1, ESD

Column: NIHMS742790-supplement-supp_table6.xlsx-SUM159R_JQ1_CHEM_SEQ_R1_SEs-OVERLAP_GENES
Caption: revealed a significant gain of SEs in resistant SUM159R cells (ChemSeq; Fig. 2c and **Supplementary Table 6**)
Genes (186): AMIGO2, RBM39, GGT5, ABCC3, RPH3AL, LHFPL2, ZNF395, ANP32A, CDA, ZMYND8, KYNU, PTMA, LAMA2, GSK3B, TMTC1, SLC1A5, GTF2IRD1, EHF, CD163L1, GNG12, PTPRN2, ETS1, TGIF1, MAT2A, DDIT4, DDX6, NAALADL2, MUSK, SLCO2A1, NNMT, CCND1, ANXA13, RNLS, DRC8, ADAMTS12, TNS4, AMN1, ROR1, KRT7, AHRR, FNBP4, MT2A, UPP1, RPL37, ATP9A, TTI1, CADPS, ANKS1B, HSPA9, SPRY4, AOPEP, UBC, RPTOR, GLDC, MRPL48, NBPF9, PKD1L1, JUNB, TRIM8, LPP, CLIP4, NR3C1, SH3RF3, HEXIM2, SYNJ2, PRKCH, EFEMP1, VMP1, HSPA8, ZBTB38, ANP32B, ACBD5, CDH13, TNRC18, C8orf34, DNER, ABR, NNT, TP63, IGFBP1, RPS7, RPS5, AIG1, BTF3, JADE2, NR6A1, HNRNPUL1, PTPRM, ALDH3B1, CCL20, ADAMTS6, CCNL1, STC2, GSG1, IQGAP2, CDH18, AJUBA, EYA2, PSG6, KRT6A, SQOR, RASA3, TRIB3, TNFRSF1A, PRKAG2, TRIB2, MALL, TPRG1, LIMCH1, HNRNPL, ASTN2, MPP7, HDGF, MTSS1, PDE4DIP, AKNAD1, DLGAP1, LTBP2, RALGPS1, CDC25B, NSMAF, SLC22A15, BCL6, BCL3, KLF6, UQCC1, STAMBPL1, ZNF366, TNIP1, SKIDA1, ADGRF1, SLX4IP, GNAT3, KLF9, TRIO, HIPK2, STAG1, ZC3H4, RBMS3, BATF, NFE2L2, SEC22B, S100A2, ADTRP, RPRD2, FMNL1, EPC1, SFR1, RAD51B, BCL2L1, CLEC16A, ARID1A, DUSP23, NRP1, GNG7, CFLAR, RTN1, FNDC3B, LURAP1L, WDR74, IRAK2, ADGRF5, RIN2, ADNP, GDA, MCF2L2, SAP30BP, IGF2BP2, ST3GAL6, ARSG, GTF3C6, DUSP1, NRCAM, ZNF385B, ERCC1, PKM, MYEOV, RMDN2, DDX3X, ZBTB16, TFPI, CUBN, FOSL2, SPIDR, BHLHE40, BRD2

Column: NIHMS742790-supplement-supp_table6.xlsx-SUM159R_JQ1_CHEM_SEQ_R1_SEs-CLOSEST_GENE
Caption: revealed a significant gain of SEs in resistant SUM159R cells (ChemSeq; Fig. 2c and **Supplementary Table 6**)
Genes (348): GDA, BTF3, IRF1, PRKAG2, RUNX1, SKIDA1, ADAMTS12, SORCS1, IRF2BPL, BMP7, PTPRM, BCL3, STAG1, AMIGO2, LURAP1L, HOOK2, GTPBP2, TOP1, ANKS1B, ROS1, ITGB4, HOXC6, KRR1, PSG6, NRP1, MALL, ZNF366, NNMT, CDC50B, TMEM144, TRIO, ZBTB38, NNT, SPEN, TGIF1, SFTPB, C11orf91, TRIM8, MT2A, HSPA8, HCFC1, TNS4, ODAD2, FTH1, ACBD5, GTF2IRD1, TFPI, SLC16A7, LDLRAD3, CD180, PTPN1, GNA14, MKNK2, TNS3, PTCD2, RPRD2, RASA2, JCAD, ZFP36L2, ZMYND8, SFR1, ATXN3L, KRT6A, HSPA9, EPC1, ALDH3B1, SCNN1B, KCNMB2, PKM, AKNAD1, BET1, SF3B3, CHMP6, RAD51B, PIK3R1, JADE2, CP, LHFPL2, TBX18, FNBP4, TNIP1, KLF7, USP24, VCAN, AHR, LNX1, SLC22A15, ZNF385B, IL1R2, F3, AP5S1, ADAMTS6, ST3GAL6, INCENP, PMFBP1, MUSK, SUPT7L, KCNG1, SEMA3C, HDGF, DUSP23, BATF, SLC45A1, NDUFB9, CLEC3B, DRC8, HMGA2, FOXG1, IRAK2, CDA, RIN2, MSI2, ABLIM3, KRT80, C9orf50, SAP30BP, DAW1, NDUFS6, TNRC18, ADNP, LPXN, ERCC1, ZC3H4, FNDC3B, MAT2A, BCL2L1, C8orf34, BMAL1, BOD1L1, CXCL2, C11orf68, MMUT, DDX6, TMTC1, UPP1, SYNJ2, GGT5, TRAF3IP2, GALNT15, PYGB, SPRY4, ADTRP, TRIM56, ANGPTL2, MRPL14, DUSP1, DCBLD2, CTAGE1, NT5E, FOSL2, ZNF217, MRPS30, PTPRR, WDR74, STAMBPL1, DUSP6, UBE2U, CCND1, SERP2, SEC22B, AJUBA, GSK3B, NFATC2, RIPOR2, NRCAM, CD163L1, SQOR, HPCAL1, ZFP36L1, SLC38A4, PPP1R10, RPH3AL, CFLAR, ERRFI1, FRMD6, PNOC, RPS5, SHC1, COL8A1, IER2, BCL6, CDC25B, NKD2, HEXIM2, GLDC, TNFRSF1A, HIPK2, CAPRIN2, RHOB, IL1A, GADD45B, CLEC14A, SLC1A5, RPL22L1, MEF2A, PREP, S100A2, ABR, TBCC, PLPP1, PDE4DIP, EFEMP1, EHF, SPIDR, ABCC3, BCKDHB, FMNL1, BHLHE40, WDR13, CLIP4, TP63, SOCS1, GSG1, PNRC1, ARHGAP18, GNLY, PID1, RTN1, SACK1C, ARID1A, SYT14, RPL37, MRPL48, BRD2, TLR2, KRT81, KRT7, DDX3X, TRIM32, HNRNPL, NTN4, PCBP1, HGF, SEC14L1, MSX2, RBMS3, MLPH, GDF15, TGFBI, GTF3C6, MYEOV, LPP, WTAP, RPS7, TRIB2, CLDN1, NR3C1, SLIT2, CHAC2, CUBN, PECAM1, CCNL1, DDIT4, ZNF41, CDC42EP3, JAG1, KLF9, RNLS, NFIC, ANP32B, RTN4, PKIA, MCF2L2, UTP25, EGFL6, DUSP10, KLF6, FAM50B, IER3, ITGB6, LTBP2, CDH18, CDH13, GNAT3, SLC38A6, JUNB, NFE2L2, KYNU, OSR1, SLC35B4, OAT, AMN1, JARID2, SDCBP, ADGRF1, HIF1A, TTI1, DNAH5, PHOX2B, FEZF2, IGFBP1, NAALADL2, NPTX2, CYB5B, CEBPD, DNAJB12, TGFB2, TBL1XR1, PRDM8, TPRG1, SEMA5A, LETM2, CYP1B1, SLC38A2, CCL20, DKK3, UBE2E1, ANP32A, CD28, COPS8, KLF4, PTMA, TGFBR2, FKBP5, BCL9L, PTEN, APCS, ETS1, RUNX2, STC2, IRF2BP2, PADI1, RALGPS1, IL33R, POU3F4, GADD45A, SLC44A3, TRIB3, KLHL38, STAT4, ADGRF5, NUFIP1, SALL4, ADAT2, MACC1, ZBTB16, UBC, UCN3, HNRNPUL1, ST7L, TM4SF18, MICAL2, KLHDC4, RASA3, POU3F3, RBM39, IRX2, AKR1E2

Column: NIHMS742790-supplement-supp_table6.xlsx-SUM159R_JQ1_CHEM_SEQ_R1_SEs-TOP_GENE
Caption: revealed a significant gain of SEs in resistant SUM159R cells (ChemSeq; Fig. 2c and **Supplementary Table 6**)
Genes (332): TGFBR2, ZNF217, ST7L, ST3GAL6, CHAC2, GADD45A, CDH18, TNRC18, UBE2U, CLEC14A, FNBP4, HMGA2, TP63, SLIT2, CTAGE1, TLR2, NAALADL2, HNRNPA3, ZC3H4, CAPRIN2, MEF2A, DUSP1, KLHL38, MAD2L1BP, TRAF3IP2, CLDN1, RBMS3, UCN3, SEMA5A, ITGB4, HNRNPL, ANP32A, SLC22A15, NR3C1, APCS, FMNL1, SPEN, BMAL1, RALGPS1, IRF2BP2, RUNX1, CCNL1, BCL9L, MSX2, PRDM8, AKNAD1, OSR1, IRAK2, SKIDA1, KLF9, SLC45A1, SERP2, GSG1, WDR74, DDX6, ARAF, CLEC3B, TRIB3, KCNMB2, UBC, PAIP1, DUSP10, FEZF2, NDUFB9, PTPRR, CDC50B, SYNJ2, IL33R, FNDC3B, MLPH, F3, NDUFS6, ZFP36L2, ETS1, PHOX2B, RPL22L1, SOCS1, BCL6, PYGB, HPCAL1, FOSL2, IRX2, BTF3, TRIO, MUSK, CCND1, MRPS30, CDA, LDLRAD3, NTN4, LPP, GADD45B, IER3, TNFRSF1A, ANGPTL2, SFR1, HIF1A, TRIB2, AJUBA, SEMA3C, SLC16A7, HGF, CHMP6, CD180, BATF, BHLHE40, SALL4, USP24, PSG6, CYP1B1, CXCL2, GTF2IRD1, NFATC2, PIK3R1, PMFBP1, CDC42EP3, RPS7, SLC38A4, FTH1, PRKAG2, RNLS, STC2, CD28, OAT, KRT80, IRF1, NUFIP1, ZBTB16, UPP1, ROS1, RTN1, VCAN, SAP30BP, HSPA8, DCBLD2, RTN4, KCNG1, PTPDC1, FRMD6, KYNU, AMIGO2, HIPK2, ADAMTS6, AHR, ANKS1B, SLC38A6, SPIDR, PTMA, ZNF366, EFEMP1, CDC25B, DNAH5, KRT7, ANP32B, ADAMTS12, IL1R2, ADAT2, FAM50B, AMN1, SQOR, SLC35B4, DUSP6, JADE2, S100A2, ERCC1, GTF3C6, TTI1, PDE4DIP, HOXC6, PECAM1, FOXG1, ABLIM3, CLIP4, HDGF, TOP1, MICAL2, SHC1, NPTX2, CP, ZBTB38, PTPN1, CD163L1, TGFBI, GALNT15, SORCS1, DKK3, RUNX2, BCKDHB, TNIP1, GGT5, RIN2, RPH3AL, TMEM144, PNRC1, ALDH3B1, SUPT7L, TM4SF1, JARID2, PREP, PNOC, BOD1L1, NT5E, TBCC, RAD51B, SLC44A3, POU3F4, ADTRP, RASA2, SDCBP, ODAD2, MALL, C11orf68, MAT2A, NNT, PTEN, ARHGAP18, CCL20, PCBP1, MACC1, PKM, TFPI, RHOB, JCAD, PTPRM, NFIC, ZFP36L1, ADGRF1, PKIA, GNLY, JUNB, COPS8, HNRNPUL1, MMUT, TBX18, GDA, BET1, RPS5, C8orf34, SF3B3, ARID1A, BCL3, PID1, EIF6, CDH13, INCENP, ERRFI1, MYEOV, ABR, DDIT4, C9orf50, DDX3X, NRP1, STAMBPL1, KRT6A, BMP7, LNX1, EHF, GLDC, CYB5B, PLPP1, C11orf91, TNS4, MOCS3, UBE2E1, NNMT, MSI2, LURAP1L, ATXN3L, SLC38A2, SLC1A5, TGFB2, GNAT3, MKNK2, ABCC3, ZNF41, EPC1, AKR1E2, IGFBP1, MCF2L2, KRR1, ZNF385B, MT2A, RIPOR2, JAG1, RBM39, LTBP2, SYT14, TMTC1, SEC22B, IRF2BPL, UTP25, DRC8, MRPL48, KLF4, CEBPD, DUSP23, PPP1R10, IER2, MRPL14, CUBN, ITGB6, SERPINE1, NRCAM, SPRY4, CFLAR, COL8A1, TBL1XR1, ADGRF5, TRIM8, POU3F3, HEXIM2, RBM3, SOD2, TGIF1, RASA3, PADI1, EGFL6, BCL2L1, LHFPL2, HSPA9, PTCD2, LETM2, FKBP5, KLF7, TRIM32, PRPF3, TNS3, GNA14, LPXN, TPRG1, SCNN1B, IL1A

Column: NIHMS742790-supplement-supp_table6.xlsx-SUM149R_BRD4_DMSO_SEs-OVERLAP_GENES
Caption: revealed a significant gain of SEs in resistant SUM159R cells (ChemSeq; Fig. 2c and **Supplementary Table 6**)
Genes (21): SIPA1L3, ZNF366, MALL, RAD51B, MYC, ZMYND8, SCG5, LTBP2, BRD2, PRKCH, TRIO, HIPK2, BCL2L1, ANKRD11, ADAMTS6, AIG1, CCL20, MYEOV, CUBN, UQCC1, MTHFD1L

Column: NIHMS742790-supplement-supp_table6.xlsx-SUM149R_BRD4_DMSO_SEs-CLOSEST_GENE
Caption: revealed a significant gain of SEs in resistant SUM159R cells (ChemSeq; Fig. 2c and **Supplementary Table 6**)
Genes (45): SIPA1L3, IRX1, ZMYND8, TRIO, SERPINE1, ZNF41, PRKCH, MALL, HGF, ZFP36L1, BCL2L1, DAW1, TNRC18, GREM1, MTHFD1L, IRX2, ITGB6, MYEOV, MYC, SACK1C, JARID2, CCL20, C11orf68, POU5F1B, KLF9, IER3, CD180, CUBN, SEC14L1, TBCC, KLF6, FOXG1, C11orf91, LTBP2, ADAT2, CAPRIN2, SLC38A2, HIF1A, ZNF778, ZNF366, ADAMTS6, ETS1, BRD2, HIPK2, KRT80

Column: NIHMS742790-supplement-supp_table6.xlsx-SUM149R_BRD4_DMSO_SEs-TOP_GENE
Caption: revealed a significant gain of SEs in resistant SUM159R cells (ChemSeq; Fig. 2c and **Supplementary Table 6**)
Genes (38): TRIO, ZNF366, KRT80, JARID2, ITGB6, HIPK2, ADAT2, TBCC, EIF6, BRD2, HIF1A, C11orf91, ZFP36L1, KLF6, SLC38A2, HGF, CCL20, IRX2, ETS1, MYC, SIPA1L3, SERPINE1, TNRC18, PRKCH, MTHFD1L, CUBN, ADAMTS6, MYEOV, ZNF778, LTBP2, IRX1, C11orf68, MALL, KLF9, FOXG1, ARAF, IER3, BCL2L1

Column: NIHMS742790-supplement-supp_table7.xlsx-SUM159R_VS_SUM159_DMSO_24H-Gene_symbol
Caption: SUM159R (Fig. 2f), consistent with increased BCL-xL mRNA and protein expression in resistant cells (**Supplementary Table 7**)
Genes (537): RLIM, TRPV2, ADAMTS9, SLC2A3, PPP1R3D, DTNB, HTATIP2, PDGFD, MTRF1, CCDC40, HNRNPUL2, UBE2D4, SP4, TRAPPC10, H1-0, NID2, BRWD3, NCAPH, ESYT1, MBOAT2, IQGAP2, WWC1, AJAP1, PKNOX1, USP27X, CXCL8, LBP, DDIT3, RRP1B, ROCK2, PRDX4, LACTB2, PLEKHA7, RINL, CASP4, CCDC92, HNRNPH1, TPP2, GLRX, HAS2, SBSN, DCTN1, ZNF585B, USP30, ABCA3, PCLO, SPDL1, NME6, ELAVL2, UGT1A7, ZNF569, EVA1A, MYH10, STAT5A, COL12A1, TMEM131, ASAP2, C1S, SPRY2, TIMM17B, USP2, ADA, BMPR2, PLK3, MYOM3, GRIK2, DPP4, TP53I3, TDRD7, PDE3B, HTRA1, GPR160, PM20D2, STAC, TNFRSF1B, ADD3, HTR1D, FMNL1, IL7R, GLT8D2, ATP2B1, GDF11, AFAP1L1, CELSR3, TNFAIP6, INTU, ARHGAP44, IGFBP3, RPL39, TBC1D8B, NKX3-1, SGK1, LYSET, EXOC6, LMF1, SYT13, FAM13B, CTH, STON1, ADCY7, DPF3, INHBE, UGT1A6, KIF23, ACY1, MOB3A, AFDN, SNTB1, KLF11, NUP210, AMIGO2, CTSL, MMP1, CNTNAP3, STING1, IL21R, SPANXC, SRPX, SEMA3C, AKNA, ZSCAN16, APOL1, PHKA2, ARMCX5, RNASE4, VIPR1, MEIS1, WDR1, PORCN, COL5A3, CCNYL1, CIP2A, TCP11L2, ACAP1, INMT, CEP78, CSPP1, DRC12, SLC25A27, TMOD2, SOCS2, ALDH5A1, LIN7A, IL1R1, CCDC18, NDRG4, PARVA, MX2, PTN, TEX10, DMD, LRIG1, TLCD2, PPM1E, RYR2, STK17A, STRA6, NR6A1, CEP135, ITGA6, ACER3, PTGFR, LSP1, DPP3, TATDN3, TTLL3, CYP1A1, CMTM7, PNMA1, GRK5, MTIF3, CCDC28B, FKBP7, STC2, PGBD4, BTBD6, RB1, GCNT1, WSCD1, NET1, MCTS1, SLPI, KRT15, UCN2, STIM2, CFI, TLR3, SFXN5, COTL1, ANPEP, SLC14A1, PHACTR2, CCDC169, CTPS2, CKAP4, STAT4, DDX60, CBLB, MXD1, ZNF83, THAP2, SCG5, FBLIM1, YIPF6, IFT20, EML1, ADORA1, FLT3LG, PDK2, HABP4, DNAJC6, CDC42EP2, HERC5, CTCF, TBC1D19, CPNE7, ZNF136, FAM114A1, TCF19, AGAP5, TEX2, ZNF605, CHRNA9, EPHB6, SRGAP3, MELK, NSMCE1, TFAP2C, HLA-DPB1, TGFA, ZNF506, TMEM47, PYGB, CRADD, ZNF594, DHX9, TJP1, OMA1, C12orf56, PGGHG, SMAD7, TRHDE, MMP11, TCF25, CABP4, PRPF19, ATP6V0D1, CYP19A1, PTX3, CSF1, ADA2, MYBL2, ITSN1, TMEM229B, NTN4, UBE2F, SPRED2, AGFG2, ULK3, ADM, PLPP3, AFG1L, AQP3, GNB5, CENATAC, GDPD1, PLAT, CA12, COL16A1, DNAJA1, CCN2, STK39, IL1R2, P3H4, DCN, PKIG, PHLPP1, MORC3, IL13RA1, TLE4, ARPC5L, CD14, ZDHHC2, TSPAN18, ZSWIM5, BEND3, CHAF1A, LLGL2, ABCA1, HYCC1, XKR3, ASIC1, PSMB8, GCH1, CARD14, KDELR3, IL20RB, JAM3, P2RX5, KCNE4, BIRC3, B3GNT2, OSMR, TSPAN1, RANGAP1, FBXO33, FNBP1, ECH1, EDN2, COA6, CHGB, KPNA3, SEC13, STAC2, DOLPP1, ITGA7, DNM1, NR3C2, ADSS1, CNNM3, RFTN1, CISH, PALLD, DOK1, MICAL1, SATL1, MLXIPL, VLDLR, ACSL1, LEPR, CYTIP, HAUS2, MED22, ZNF20, RAB6B, DGCR8, PARP14, DNAJC9, DDX60L, PPEF1, PTGES, SLC38A12, PLXNC1, RBM25, NUPR1, MYRF, UCP2, PABIR3, F10, ADAMTS14, B4GALNT1, STK24, ZNF808, C21orf58, PTPN22, CCBE1, HPGD, BCKDHA, TBC1D8, EFR3B, ULBP2, RNF130, CYP4F12, WIPI1, KRT17, TOP6BL, AZGP1, MUC15, FAM167A, SLC22A23, EVL, CXXC4, ABCB7, GNAO1, IGF2BP3, SESTD1, APOBEC3C, GSR, EFNB2, NDUFA1, STAP2, ZEB2, CDK15, NCBP1, DBNDD2, IFITM1, PCSK5, CDH12, HPSE, AGT, DNMT1, CREBRF, TSPAN14, FHAD1, H2BC9, FOXO1, ABCD2, AQP11, PRDM11, CPNE2, DIAPH3, KRT6A, CDKN1A, CTNS, SPINK6, LRCH3, RASSF6, CHML, ITGB5, VAT1L, GRM5, PRXL2A, MYZAP, MYH9, MYORG, DNER, EVI2B, CSGALNACT1, LRIG3, IL27RA, CALB2, STK25, CTBS, PAPSS2, ENPP2, MYO1B, F11R, MMP2, CD24, FUNDC1, GASK1B, EBF1, PATJ, SMARCD3, SLCO3A1, SLC30A3, FAM167B, FOSL1, CDC42EP3, IP6K3, TMEM94, PTPRR, CDS1, ZNF140, AKT3, DRAM2, ZNF630, SESN3, SLC39A11, GDA, CCN4, TCF4, GDAP1, MAGEA11, TRIM34, NOXO1, DUSP5, ANKRA2, LAMB3, KIF5C, PKD2, LSM11, TGFBR1, IQSEC2, ISG20, RAPGEF1, PDE4B, LTBP1, SCN9A, NHSL1, SIL1, PRKD1, DNAJC5, PLCD1, SPRY4, DDR1, ITPRIP, NOP56, ZNF268, QPRT, PPM1H, RCN1, KLF6, PPP1R13B, SORCS1, NEBL, ASNS, MAMLD1, SLC1A1, BAHD1, HACD3, IFIT2, TVP23B, HGF, DEPP1, CARD16, SACK1B, AMZ2, TRIM36, ITGB1BP1, CTSO, LAMA3, NR1H3, KIAA1549, BCL2L1, TMEM154, TMED3, FEN1, RIGI, EMB, RCHY1, SLC27A4, ROR1, SANBR, SDHAF4, ERAP2, DHRS3, MAP2, FBXO32, CIDEC, TSC22D3, RCOR1, RGS14, SORCS2, DPH5, SCRN2, GLS, LZTS3, MAP4K4, AEN, FAM107B, NXN, FGFR1, BMAL2, GABRB3, TP53I11, ACOT7

Column: NIHMS742790-supplement-supp_table7.xlsx-SUM149R_VS_SUM149_DMSO_12H-GENE_NAME
Caption: SUM159R (Fig. 2f), consistent with increased BCL-xL mRNA and protein expression in resistant cells (**Supplementary Table 7**)
Genes (263): ECHDC2, CCDC71L, TREM1, FAM114A1, GPRC5A, ZNF229, F8, GMDS, NAPRT, DNM1, LTBP1, C8orf82, ENC1, NIPAL2, RHPN2, RANBP17, GSDME, SLC39A11, HRH1, RRM2, ASNS, DOCK6, SYK, MYH14, CCDC69, MXD1, TNS1, PLOD1, GAB2, JAZF1, LRG1, SLC16A9, TEAD3, PHACTR3, APBA2, CLU, GK, TBC1D16, TGM2, TSSK3, CNKSR1, MLLT11, SLC4A3, TRPV3, SAMD5, CNTNAP1, ZNF772, LDLRAP1, TMEM169, TPP1, LYPD3, MRC2, SNAI1, HERPUD1, ARHGEF25, GLDC, MOV10, RHOBTB1, FBLIM1, DRC8, SIPA1, SLC16A14, SEC24D, HS6ST2, RASEF, HTR7, NGEF, ISG20, ARHGAP44, GALE, AMH, VSIR, SLC29A3, ITGA1, LRP8, GLUL, CCHCR1, ARHGEF40, SEMA4G, KLHDC3, MYEF2, GNL1, STAT3, ARL4C, ZBTB16, MOXD1, CLDN1, PRICKLE1, VGF, HIVEP3, SEMA3C, FOXF2, PCSK5, DUSP7, PLEKHA6, FZD8, WFDC3, ZNF618, SUSD2, IDH1, CYP26B1, RUNX2, CRYAB, STPG1, MAPK8IP2, UST, CCNL2, CAVIN1, NLRP1, IL13RA2, SH3GL2, PTHLH, ITGBL1, CHI3L1, NEBL, APOBEC3C, BASP1, RFLNB, MKRN3, CD24, ZNF256, KLF6, H2BC21, C5AR2, SPX, TBCEL, RELB, P2RY11, BMP2, MAFB, IRAK2, TMEM94, RAB3IP, NPNT, ISYNA1, ADRB2, SH3PXD2A, CHAC1, FAR2, PRRG4, ALDOC, ANO1, LRRIQ3, ST8SIA4, CCN2, ENTPD2, INAVA, LEPR, JMJD7-PLA2G4B, BTN3A3, SLC22A5, VASH1, PAQR7, FBXO43, FN1, DNMT3B, HAS2, NXN, ITGA5, KRT6A, GPR3, ZBTB22, TMEM175, KLHDC7B, ZNF135, NCF2, TDRD5, SCD, CCDC80, UNC5B, MSC, VANGL2, ATAT1, FASTKD3, CDH2, TMC6, SNAI2, P3H1, PDE5A, FJX1, CHST10, ZNF117, ACTL8, PIK3CD, B4GALT1, CA11, KRT5, DMBT1, BIRC3, DHRS2, CUL7, TSPAN7, FBXO32, ARHGAP31, OSR1, RGL2, BICDL1, MECOM, SMO, ZMYM3, SLC9A1, DDAH2, CDK18, ARRB1, COL17A1, PPM1E, ADM5, GFI1, NPBWR1, TCN1, ZNF559, RPP25, OBSL1, MTCL3, ORAI3, HKDC1, SLC37A1, GUCY1A1, POLD4, TSPAN33, TIMP1, BMERB1, ECI2, AP3B2, RBP1, PRKCD, RERG, ABCC2, GCHFR, PLSCR4, PDK1, ZBTB35, AMZ1, GPM6B, SRD5A1, NEFL, LGALS3BP, GABBR1, ST3GAL3, CYB5R2, PEMT, STRIP2, PDZK1IP1, NHSL3, A2ML1, ETV1, RIMKLB, CLDN15, ZNF251, EOMES, ARHGEF38, MYPN, C1orf21, NRP1, CPZ, RNPEP, CDX2, ZNF518B, GLS2, SLC27A2, MVB12B, BSPRY, MYH15
